Gene lists read by software from the paper's tables and supplementary files (Rummagene). Names were converted to human gene symbols, whatever the organism studied; row order is not kept.

Genes (6): CYP1B1 LOXL2 NCOR2 PTGS2 THBS1 TNFAIP6
Column: v1.xml-Table_3-Sex

Genes (5): BMPR2 CYP1B1 NCOR2 PTGS2 THBS1
Column: v1.xml-Table_2-Gene

Paper: PMC13704505
